Paper: PMC13178472
Gene lists read by software from the paper's tables and supplementary files (Rummagene). Names were converted to human gene symbols, whatever the organism studied; row order is not kept.

Column: NIHMS2170799-supplement-1.pdf-0-Gene_Symbol; NIHMS2170799-supplement-2.pdf-14-Gene_Symbol
Genes (13): ADGRA1, ADGRA2, ADGRA3, ADGRB1, ADGRB2, ADGRB3, ADGRL1, ADGRL2, ADGRL3, ADGRL4, GAPDH, GFAP, SST

Column: NIHMS2170799-supplement-1.pdf-1-CELSR1; NIHMS2170799-supplement-2.pdf-15-CELSR1
Genes (14): ADGRD1, ADGRF1, ADGRF3, ADGRF4, ADGRF5, ADGRG1, ADGRG2, ADGRG3, ADGRG4, ADGRG5, ADGRG6, ADGRG7, CELSR2, CELSR3
